Source: Rummagene, which extracts columns of genes from supplementary tables. Genes are given as human symbols even where the study used another organism, and not in the table's order.

Genes (320): ABR, ABTB2, ACSL6, ACTA2, ADAM22, ADAT1, ADTRP, AGAP1, AGTRAP, AHCYL2, AKAP13, ALDH1A2, ALDH3B1, ANKRD33B, ANXA1, APBB1, APBB2, ARAP1, ARHGAP15, ARHGAP25, ARHGAP26, ARHGAP31, ARHGAP45, ARHGEF2, ARID1B, ARIH2, ARL4C, ARMC2, ATG5, ATP2B2, ATXN1, AURKA, AZIN1, B4GALNT4, BCL11B, BCL2A1, BHLHE40, BICDL1, BID, BIN1, BIN3, C19orf84, C1orf21, CACUL1, CARMIL1, CBL, CCDC12, CCDC146, CCDC57, CCL24, CCNA1, CCR3, CCR5, CD28, CD300LB, CD4, CD44, CD58, CD68, CDK17, CDK5RAP3, CDK6, CDKN1C, CHD2, CHD3, CHD7, CHI3L2, CHMP4B, CHMP7, CHST11, CHST12, CHSY1, CLC, CLDND2, CORO2B, CPEB4, CPSF1, CSNK1D, CTSZ, CX3CR1, CYLD, CYP4F3, D2HGDH, DDIT4, DDR1, DGKA, DGLUCY, DNMT1, DNMT3A, DOT1L, DRAM1, DRAXIN, ECE1, EFHD2, EFR3A, EGFLAM, EPB41L4A, EPS15, ERCC1, ETS1, EVPLL, FAM107B, FBLN7, FBXL18, FBXL6, FBXO31, FCMR, FGFBP2, FGR, FLOT1, FOSL2, FOXF2, FOXK1, FYB1, GALNT2, GCLC, GFI1, GFOD1, GLTP, GPRIN2, GPX4, GRN, GSE1, GSG1, HAAO, HDAC4, HFE, HIVEP3, HLA-DPA1, HMGB1, HMGXB4, HMHB1, HOPX, HYDIN, ID2, IFFO1, IKBKB, IL12B, IL15, IL18RAP, IL1RN, IL21R, IL27, INHBB, INPP5E, INTS3, IRF8, ISG15, ISM1, ITGAX, JAZF1, JUNB, KCNJ1, KCNQ1, KLF6, KRT72, KRT80, LCK, LEFTY1, LIMD1, LIMK2, LITAF, LPIN1, LRRC55, LRRC59, LRRC8B, LZTFL1, MAP1LC3B2, MAP3K8, MARCKSL1, MARCO, MARK3, MCM7, MEF2C, METRNL, MGAT5B, MGMT, MMP17, MPO, MTSS1, MYOF, N4BP1, N4BP3, NCALD, NCAPD2, NCF2, NECTIN1, NFKBIL1, NHERF1, NKG7, NOD2, NOMO2, NOSIP, NRROS, NT5C2, ODAD4, OIT3, OTOP1, PALD1, PCBP3, PICALM, PIEZO1, PIK3CG, PIK3R6, PILRA, PILRB, PLEK, PLEKHF1, PLEKHO1, PLEKHO2, PNKD, PPM1H, PRDM11, PRKCZ, PRMT2, PRTN3, PTGFRN, PTPN7, PTPRC, PTPRJ, R3HCC1, RAB27A, RACK1, RARG, RASAL1, RASSF1, RASSF5, RERE, RFTN1, RGCC, RGS1, RGS17, RIC1, RNASE2, RNF138, RNF187, RPS18, RPS6KA1, RTN3, SATB1, SC5D, SCARB1, SERINC5, SERPINE2, SEZ6, SIK3, SKIL, SLAMF7, SLAMF8, SLC1A5, SLC25A25, SLC25A33, SLC2A5, SLC33A1, SLC43A2, SLC47A1, SLFN5, SLPI, SMAD3, SMAD6, SMAD7, SNAPC5, SNTB1, SORCS2, SORL1, SOX6, SPECC1, SPHK1, SPIDR, SPRED2, SREK1, SRSF7, ST3GAL1, STAT3, STK40, SYNE1, SYNJ2, SYNPO, TAB2, TACSTD2, TBC1D10A, TBC1D7, TCF7, TERF2IP, TESC, TFDP1, TGFBI, TMCO4, TMEM263, TMEM33, TMIGD2, TNFRSF9, TNS1, TOE1, TOMM20, TPCN2, TPST1, TPST2, TRIB1, TRMT6, TRNT1, TUBGCP2, TUT7, UACA, UBTD1, UNKL, USP20, VCF1, VIM, VPS13B, VPS37B, WDR26, WDR82, ZBTB17, ZBTB7A, ZFP36L2, ZMIZ1, ZNF385A, ZNF589, ZNF609
Column: Table_2.xlsx-Supplementary_Table2-Unnamed_17
Caption: shown, we decided to focus only on module ME21 as the consensus module ( **Supplementary Table 2**)  Click here for additional data file

Genes (306): ABR, ABTB2, ACSL6, ADAM22, ADAM8, ADAT1, ADTRP, AGTRAP, AHCYL2, AKAP13, ALDH1A2, ALDH3B1, ANKDD1A, ANKRD33B, ANXA1, AP5Z1, APBB1, APBB2, ARAP1, ARHGAP15, ARHGAP25, ARHGAP31, ARHGAP45, ARHGEF2, ARID1B, ARIH2, ARL4C, ARMC2, ATP2B2, ATXN1, AURKA, AZIN1, B4GALNT4, BCL11B, BCL2A1, BHLHE40, BICDL1, BID, BIN1, C16orf95, C19orf84, CACUL1, CARMIL1, CATSPERQ, CCDC12, CCDC57, CCL24, CCNA1, CCR3, CCR5, CCR9, CD101, CD28, CD300LB, CD4, CD44, CD58, CD68, CDK17, CDK5RAP3, CDKN1C, CEBPD, CHD2, CHD3, CHD7, CHI3L2, CHMP4B, CHMP7, CHST11, CHST12, CHSY1, CLC, CLDND2, CLRN1, CORO2B, CPEB4, CSNK1D, CTSZ, CX3CR1, CYLD, CYP4F3, D2HGDH, DDIT4, DDR1, DGKA, DNMT1, DNMT3A, DOT1L, DRAM1, DRAXIN, ECE1, EDEM3, EFHD2, EFR3A, EGFLAM, EPS15, ERCC1, ETS1, EVPLL, FAM107B, FAM133B, FAS, FBLN7, FGFBP2, FGL2, FGR, FOSL2, FOXF2, FYB1, GALNT2, GAPDH, GBX2, GCLC, GFI1, GLTP, GPRIN2, GPX4, GRN, GSE1, GSG1, HAAO, HFE, HIVEP3, HLA-DPA1, HMGB1, HMGXB4, HMHB1, HOPX, HYDIN, ID2, IKBKB, IL12B, IL15, IL18RAP, IL1RN, IL24, IL27, INHBA, INHBB, INPP5E, IRF8, ISG15, ISM1, ITGAX, JUNB, KARS1, KCNJ1, KLF3, KLF6, KRT72, KRT80, LCK, LEFTY1, LITAF, LPIN1, LRRC55, LRRC59, LRRC8B, LTA, MAP1LC3B2, MAP3K8, MARCKSL1, MARCO, MARK3, MCAM, MCM7, MEF2C, METRNL, MGAT5B, MMP17, MPO, MTNAP1, MTSS1, MUTYH, MYOF, N4BP3, NCALD, NCF2, NECTIN1, NHERF1, NKG7, NOD2, NOMO2, NOSIP, NRROS, NT5C2, ODAD4, OTOP1, PCBP3, PICALM, PIEZO1, PIK3CG, PIK3IP1, PIK3R6, PILRA, PILRB, PLA2G12B, PLEK, PLEKHF1, PLEKHO1, PPM1H, PRDM1, PRDM11, PRF1, PRKCZ, PRMT2, PRTN3, PTPN7, PTPRC, PTPRJ, R3HCC1, RAB27A, RACK1, RARG, RASAL1, RASSF1, RASSF5, RERE, RFTN1, RGCC, RGS1, RGS17, RIC1, RNASE2, RNF138, RNF187, RPS18, RTN3, SARAF, SATB1, SC5D, SCARB1, SERINC5, SERPINE2, SESN1, SEZ6, SIAH1, SIK3, SKIL, SLAMF7, SLAMF8, SLC1A5, SLC25A25, SLC25A33, SLC27A3, SLC2A5, SLC33A1, SLC43A2, SLC47A1, SLFN5, SLPI, SMAD3, SMAD7, SNAPC5, SNTB1, SORL1, SOX6, SPECC1, SPHK1, SPRED2, SREK1, SRSF7, ST3GAL1, STAT5A, STK40, SYNE1, SYNJ2, SYNPO, TAB2, TACSTD2, TBC1D10A, TBC1D7, TCF7, TESC, TFDP1, TGFBI, TMBIM1, TMCO4, TMEM263, TMEM33, TMIGD2, TNFRSF9, TNS1, TPCN2, TPST2, TRIB1, TRMT6, TRNT1, TUBB, TUT7, TXNDC5, UACA, UBTD1, UNKL, USP20, VIM, VPS37B, WDR26, WDR82, ZBTB17, ZBTB7A, ZFP36L2, ZMIZ1, ZNF385A, ZNF589, ZNF609
Column: Table_2.xlsx-Supplementary_Table2-Unnamed_20
Caption: shown, we decided to focus only on module ME21 as the consensus module ( **Supplementary Table 2**)  Click here for additional data file

Paper: PMC6890858
